Paper: PMC9557124
Gene lists read by software from the paper's tables and supplementary files (Rummagene). Names were converted to human gene symbols, whatever the organism studied; row order is not kept.

Column: DataSheet2.xlsx-TableS6-Unnamed_2
Caption: Click here for additional data file
Genes (64): AQP3, ASPRV1, CAMSAP3, CCDC3, CDA, CDHR1, CLDN4, CLIC3, CNFN, CNTFR, CSTA, CXCL14, DMKN, DNER, DUOX1, EVPL, FAM107A, FGFR2, FGFR3, GAL, GJB6, GSDMA, JUP, KLC3, KRT13, KRT14, KRT15, KRT16, KRT17, KRT5, KRT6A, KRT6B, KRT6C, KRT80, LAD1, LCN2, LIF, LYPD3, LYPD5, NCCRP1, PAEP, PI3, PKP1, PKP3, PNMA3, PRH1, PTCH2, PTPRN, RHCG, RNF128, RNF39, S100A2, S100A8, S100A9, SBSN, SFN, SLPI, SOX1, SOX15, SULT2B1, TACSTD2, TRIM29, TUBA4A, UCHL1
